Gene lists read by software from the paper's tables and supplementary files (Rummagene). Names were converted to human gene symbols, whatever the organism studied; row order is not kept.

Genes (12): DAZAP1, HNRNPC, HNRNPD, HNRNPDL, IGF2BP1, IGF2BP2, PCBP1, PCBP2, RBM4, SF3B4, XRN1, YBX1
Column: pnas.202317860.nxml-Table_1-RBP

Paper: PMC11572933
